Source: Rummagene, which extracts columns of genes from supplementary tables. Genes are given as human symbols even where the study used another organism, and not in the table's order.

Genes (5): C2, C3, C4A, C5, C6
Column: 40064_2015_Article_1148.pdf-1-Item

Paper: PMC4510307
